Paper: PMC8608974
Gene lists read by software from the paper's tables and supplementary files (Rummagene). Names were converted to human gene symbols, whatever the organism studied; row order is not kept.

Column: 13311_2021_1089_MOESM12_ESM.xlsx-Not_treated-PreyGene
Caption: conditions with PHD2, whereas 232 interactors were found after stimulation with BAH (Supplementary Table **1**)  Supplementary file12 (XLSX 469 KB)
Genes (275): RPL27, TUFM, CCT4, H2AZ1, OR2AG2, TPM3, CANX, PRDX2, PRSS3, KRT14, PHB2, ANKRD40CL, ISCU, HSP90AB1, COL1A1, CALML5, RPS18, ACTB, LYAR, DDX17, H2AC4, TFAP2D, RPL7A, KRT77, MYH10, PSMD2, JUP, H2BC12, KRT1, YWHAZ, RAN, SLC25A11, RPL31, EWSR1, HSPA1A, UBA1, RPS4X, FLII, HRNR, ADRM1, HNRNPH1, EPRS1, RPL10A, RPL7, SEMG1, ZNF226, IGLL5, SFPQ, HSPA8, SRRM1, WEE1, PKM, GSTP1, PLEC, RPL12, RPS8, H2AC12, RPL17, RPLP2, SF3B1, LIMA1, KRT4, DSC1, EIF4G1, RPS12, EIF4A1, CAD, RPL32, RPL3, MYH9, EFTUD2, RPL24, NUCLEOLIN, SPECC1, CTRC, ATP5F1B, RPL13A, CAPZA1, MATR3, EEF1D, THRAP3, HSPD1, RPL18, MYO3A, KRT13, PRSS2, RPL35, TXN, ALB, HSPA5, KRT23, RBL2, BCLAF1, STK10, PHGDH, SRSF6, ZNF541, YBX1, PRDX4, SEMG2, H2BC3, HELZ2, DDX5, ATP5F1A, OR8U9, HNRNPA2B1, H2BC5, SLC25A5, PHB1, C1QBP, SFN, RNPS1, CMAS, SSH1, IGF2BP1, CCT8, AASDHPPT, ALDOA, RPS16, TUBA1C, PRDX1, RPL28, EEF1A1, RPL6, ZNF35, SERPINB3, KRT24, COL1A2, RPL18A, VCAN, RPN1, KRT17, RPS20, DNAH14, RPL34, ALG1, CAPRIN1, KRT10, ALYREF, DSP, H2AX, TMPO, H1-2, LDHB, HBB, H2BC26, H2BC17, RPS14, GAPDH, MTA1, RPL27A, RPS13, KPRP, ZSCAN2, S100A8, RPL30, ARFIP1, NPM1, NAA25, DHX9, FABP5, RPL15, PTMA, TPM4, DDX1, EEF1G, DNAAF1, KRT16, FUBP1, TPM1, RPL14, CALML3, KRT9, CC2D1B, RPL29, RPL23, KHSRP, GRN, CCT2, TTN, RPS5, KRT6B, ABHD12B, CCT7, HNRNPM, RPL8, LGALS7, S100A6, RPL10, SRSF9, VIM, H1-4, ARG1, KRT76, YWHAB, KRT2, FLG, HNRNPF, ENO1, MYH14, HNRNPC, RPL11, DSG1, RPL4, DCD, KRT78, H1-3, ART4, SBSN, NONO, RPL26, GDI2, NUP62, DDX3X, KRT5, HNRNPU, RPL13, GLUL, AFG3L2, RPS2, HSPA9, KRT6A, CCT3, RPS3, RPS25, ZNF527, RPS26, DCLRE1A, H1-10, PABPC1, GOLGA3, ACIN1, RPL19, UBC, TUBB, RPS6, RPS19, AK2, S100A9, ACTR2, MYL6, KRT15, XRN2, RPS3A, RPS24, RPLP0, SRRM2, SERBP1, RPL23A, EEF2, LDHA, AMY1A, ACTG1, MIF, YWHAQ, FUS, NUFIP2, H4C1, KRT73, PCMT1, EGLN1, NCKAP5L, RPS11, FLG2, RHBDD3, ANXA2, HSP90AA1, MYL12A, PARP1, CELA2A, HNRNPR, RPS10, RPS9, COL3A1, HNRNPK

Column: 13311_2021_1089_MOESM12_ESM.xlsx-BAH-PreyGene
Caption: conditions with PHD2, whereas 232 interactors were found after stimulation with BAH (Supplementary Table **1**)  Supplementary file12 (XLSX 469 KB)
Genes (230): RPL19, PGR, APOC3, RPS24, H3C1, FABP5, OR8U9, UBC, RPS8, HNRNPM, HMGA1, CELA2A, KRT78, RPL8, LSM12, CCT2, RPS3A, MTHFD1, IGLL5, MYL6, RPS3, RPS2, HSP90AB1, KRT77, GSTP1, ABHD12B, MYH9, RPL11, HSPA8, CFL1, ALB, HMGN1, RPL31, EPRS1, RPL17, RPS16, HNRNPC, EWSR1, KRT16, OR2AG2, EEF1A1, ATAD3A, RPL24, KRT24, ZNF541, RPL6, FUS, ATP5F1A, HSPA5, RPS12, RPS6, RPL10, RPL3, PARP1, ATP5F1B, H2BC5, MIF, RPS23, PRDX4, RPS11, RPS4X, SLC25A5, LYAR, EFTUD2, RPL30, PRDX2, PRSS3, COL1A1, KRT15, GSTZ1, NUP62, DCD, RPS14, H2BC12, DNAH8, DHX15, DSP, CABLES2, NAA25, FAU, HSP90AA1, BCLAF1, HNRNPR, SFN, MARCKSL1, DSG1, TOP2B, GRN, S100A9, LDHB, KRT4, TFAP2D, RPL35A, RPL21, H2AC4, ISCU, PRDX1, HSPB1, RPS9, CCT4, RPL36A, ART4, RPL29, NUCLEOLIN, NCKAP5L, RPL4, KRT17, EGLN1, RPL13, DDX5, EEF2, TTN, SRRM2, HSPA9, CCDC137, H2BC17, HNRNPK, RPL28, GOLGA3, URI1, DNAH14, AMY1A, ACTG1, RPLP2, KRT6B, H2BC26, RPL26, JCHAIN, KPRP, SEMG2, XRN2, S100A8, YBX1, KRT76, RPL27A, FLG2, ZC3HAV1, PIKFYVE, RPL18, RPL7, PTMA, RPS15, KHSRP, SERBP1, HNRNPA2B1, H1-3, CTRC, RPS13, SFPQ, KRT14, HSPD1, DHPS, LDHA, KRT6A, MYH14, H4C1, RPL23, COL1A2, TUBA1C, CC2D1B, ENO1, RPL14, VCAN, EEF1G, DDX17, RPL12, PRSS2, RPLP0, SBSN, HRNR, H1-4, EEF1D, FLG, RPS25, RPL15, TTLL12, RPL13A, CAPRIN1, RBL2, TPM3, KRT13, TUBB, ACTR2, RPL34, PHGDH, VIM, H2AC12, IMPDH2, SEMG1, CCT7, KRT10, SPECC1, HNRNPU, CALML5, KRT2, NONO, PIP, KRT73, NPM1, ARFIP1, MYO3A, YWHAB, RPL10A, EIF4A1, PABPC1, SLC25A11, KRT1, EFCAB5, RPS18, KRT5, HSPA1A, PLCD4, AFG3L2, WEE1, RPL7A, RPL23A, PCMT1, JUP, H2AX, RPL5, PKM, MYH10, ACTB, H1-2, KRT9, RPS19, H2BC3, RPS20, H2AZ1, ALDOA

Column: 13311_2021_1089_MOESM13_ESM.xlsx-Untreated-PreyGene
Caption: On the other hand, interactome results revealed that **2**  Supplementary file13 (XLSX 469 KB)
Genes (28): HNRNPM, EEF2, RPL28, RPL4, HSPA8, H1-3, NUCLEOLIN, YBX1, RPL15, RPL11, NPM1, RPL3, RPL14, RPL13, TUBB, RPS6, RPL12, H1-2, RPS3A, RPS4X, RPL6, H1-4, PRDX1, EGLN1, PKM, RPS2, HSPA9, RPL7A

Column: 13311_2021_1089_MOESM13_ESM.xlsx-BAH-PreyGene
Caption: On the other hand, interactome results revealed that **2**  Supplementary file13 (XLSX 469 KB)
Genes (23): RPS4X, RPL13, RPS3A, RPS6, EGLN1, H1-4, H1-2, NUCLEOLIN, RPL23A, PCMT1, PKM, RPL6, RPL7A, NPM1, RPL4, RPL8, RPL11, RPL14, HSPA9, HNRNPM, EEF2, ART4, YBX1
